Paper: PMC12380602
Gene lists read by software from the paper's tables and supplementary files (Rummagene). Names were converted to human gene symbols, whatever the organism studied; row order is not kept.

Column: 41375_2025_2688_MOESM10_ESM.xlsx-Table_S3-Unnamed_3
Genes (56): ZC3H12A, GRHPR, CREBBP, RHOA, GNA13, ZFP36L1, CD70, H2BC12, H2AC17, ETV6, PRDM1, TBL1XR1, TNFAIP3, HVCN1, EZH2, TOX, H1-4, BCL2, B2M, H1-3, MYC, NFKBIA, STAT3, PTEN, PIM1, ZEB2, ETS1, NOTCH2, KMT2D, SPEN, MYD88, H1-2, TNFRSF14, SF3B1, CDC50A, CD79B, MEF2B, TP53, H1-5, CD83, BCL6, CARD11, UBE2A, BRAF, KLHL6, BTG1, IRF8, LTB, ACTB, PLCG2, BCL10, FAS, SGK1, CD58, NFKBIE, H2AC6
